Paper: PMC8102631
Gene lists read by software from the paper's tables and supplementary files (Rummagene). Names were converted to human gene symbols, whatever the organism studied; row order is not kept.

Column: 41598_2021_89040_MOESM12_ESM.xlsx-Proteoglycan_Data-Suppl_Table_10_List_of_38_proteoglycans_and_their_classification_compiled_from_the_HGNC_database
Caption: glycosylation PTM along with a list of 38 genes categorized as proteoglycans (Suppl. Tables 8–**10**)  Supplementary information 12
Genes (38): ACAN, AGRN, ASPN, BCAN, BGN, CD44, CHAD, COL12A1, COL15A1, COL9A1, COL9A2, COL9A3, CSPG4, DCN, EPYC, FMOD, GPC1, GPC2, GPC3, GPC4, GPC5, GPC6, HSPG2, KERA, LUM, NCAN, OGN, OMD, PODN, PRELP, SDC1, SDC2, SDC3, SDC4, SMC3, SRGN, TGFBR3, VCAN

Column: 41598_2021_89040_MOESM12_ESM.xlsx-Proteoglycan_Data-Unnamed_3
Caption: glycosylation PTM along with a list of 38 genes categorized as proteoglycans (Suppl. Tables 8–**10**)  Supplementary information 12
Genes (11): AGRN, COL12A1, COL9A2, EPYC, GPC3, HSPG2, LUM, NCAN, SDC1, SMC3, VCAN

Column: 41598_2021_89040_MOESM5_ESM.xlsx-PsyGenet_Markers-Unnamed_2
Caption: related to synaptic signaling, neurotransmitter metabolic process, neurotransmitter transport and neuron development (Suppl. Table **3**)  Supplementary information 5
Genes (62): ABCB1, ARTN, BDNF, CACNA1C, CLOCK, CNR1, COMT, CREB1, CRH, CRHR1, CUX1, CYP2C19, CYP2C9, CYP2D6, DAOA, DBH, DCANP1, DEAF1, DISC1, DLG3, DLG4, DRD2, DRD3, DRD4, DTNBP1, FGFR1, FKBP4, FKBP5, GAD1, GDNF, GNB3, GRM5, GRM7, GSK3B, HP, HSPA1A, HSPA1B, HTR1A, HTR1B, HTR2A, HTR2C, IL1B, IL6, MAOA, MTHFR, NPY, NR3C1, NR3C2, NTRK2, OXT, PCLO, PDLIM5, PDYN, S100B, SLC6A2, SLC6A4, TDO2, TH, TNF, TPH1, TPH2, VEGFA

Column: 41598_2021_89040_MOESM9_ESM.xlsx-GeneFamily-DEGs-Unnamed_6
Caption: of ADD treated MDD subjects were mapped to their respective gene families (Suppl. Table **7**)  Supplementary information 9
Genes (219): A4GALT, ACTL6B, ADM, AGAP2, ALYREF, ARHGEF18, ARHGEF19, ASGR1, ATRN, B3GNT8, BARD1, BMX, BRAP, BSG, BTN3A1, CAPN9, CCL13, CCL19, CCL5, CCR1, CCR6, CD177, CD1E, CD4, CD52, CD70, CD82, CDKN2D, CHI3L2, CHST5, CLEC4F, CPEB3, CRIP1, CSF3R, CTSL, CTSS, CTSZ, CUL9, CXCR1, CXXC1, DAAM2, DEF6, DGCR2, DGKD, DPF2, DTX1, DTX4, EDEM2, EGR2, ELAVL3, EVI2B, EXTL2, FBXL19, FCAR, FCGR2A, FCGR2B, FCGR3B, FGD2, FGF4, FGF6, FGF9, FGFR2, FLG, FREM1, FUT7, GAA, GAL, GCK, GGT1, GLT1D1, GNB2, GP1BB, GPC2, GPC3, GRB10, GUCA2A, GYPB, HEBP1, HK1, HLA-DRA, HLA-DRB5, HNRNPL, IL1R1, IL1R2, INSC, ITGAM, ITGB1, ITGB4, ITSN1, KLF4, KLF6, KPNA2, LAMP2, LASP1, LCK, LHB, LILRA5, LLGL1, LRP1, LRRC4, M6PR, MASP2, MCFD2, MELTF, MGAM, MGAT4B, MLXIPL, MME, MORC3, MYL9, NANS, NFXL1, NIN, NKD2, NLRC4, NPL, NTRK1, OGA, OVOL1, PDZRN3, PECAM1, PEX10, PHETA1, PLCG2, PLEKHG5, PLEKHN1, POMT1, PPP1R12C, PRG3, PSD, PTPN6, RAPSN, RASGRP2, RBM4, RCN3, RFFL, RHAG, RNF103, RNF113A, RNF126, RNF130, RNF170, RNF213, RSPH14, RUNX1T1, S100A7A, SAA1, SELPLG, SF3B2, SH3RF3, SHPRH, SIGIRR, SKAP1, SLC19A1, SLC22A17, SLC22A4, SLC23A3, SLC24A3, SLC25A24, SLC26A4, SLC26A5, SLC28A1, SLC2A13, SLC30A8, SLC39A3, SLC52A3, SLC66A1, SLC6A2, SLC6A6, SLC9A6, SLC9A7, SLCO3A1, SNRNP40, ST3GAL4, ST8SIA4, SYK, TCF15, TEK, TLR2, TLR8, TNFRSF10D, TNFRSF12A, TNFSF13, TPST1, TRIM64, TRPV6, TTC3, UBOX5, UCN3, USF1, UTS2, VAV1, VCAM1, VCAN, VSIG4, WDR81, ZBTB44, ZC2HC1B, ZC3H7A, ZFP36L1, ZFP37, ZNF200, ZNF205, ZNF224, ZNF28, ZNF296, ZNF337, ZNF410, ZNF423, ZNF490, ZNF554, ZNF623, ZNF646, ZNF664, ZNF691, ZNF746, ZNHIT1, ZSCAN10, ZYX

Column: 41598_2021_89040_MOESM9_ESM.xlsx-GeneFamily-DEGs-Unnamed_8
Caption: of ADD treated MDD subjects were mapped to their respective gene families (Suppl. Table **7**)  Supplementary information 9
Genes (206): ADAM10, ADGRE1, ADGRE2, ADGRG3, ANKH, ATMIN, B4GALT5, BACH2, BCAM, BCL11B, BCL6B, BRWD3, C3AR1, CCR2, CCR5, CCR7, CD101, CD163, CD177, CD68, CD83, CD8A, CDCP1, CELF5, CELF6, CHST12, CHST2, CLEC4E, DAZ4, DCAF10, DND1, DSE, DTX1, DYNC1I2, EDEM3, EIF4B, EIF4H, FBXW11, FCRL5, FFAR2, G3BP2, GALNT11, GALNT14, GFPT2, GNPNAT1, GPR171, GPR84, H1-3, H1-4, H3C4, H4C2, H4C5, HEXB, HIVEP2, HNRNPH1, ICAM1, ICAM4, IGSF6, IL10RA, IL12RB1, IL21R, ITGA2B, ITGB1, JAM2, KAT7, KBTBD7, KIF21A, KIR2DL3, KIR3DL3, KLF13, KLF15, KLRC1, LAG3, LAMP3, LILRA3, LILRA4, LLGL1, LYAR, MAPKBP1, MASP1, MDM2, MELTF, MGAM, NACC2, NBR1, NCAM1, NIFK, NLE1, PARP12, PGM2, PHF11, PIGF, PIGN, PILRA, PKD1, PLAGL2, PLAUR, PMM2, POFUT1, PPP2R2A, PPP2R2C, PRDM1, PRDM9, PTGDR2, PWP2, RBCK1, RBM23, RBMS1, RBMXL1, RBMY1B, RBMY1E, RBMY1J, RC3H2, RNF11, RTP2, SDC2, SHPRH, SIGLEC1, SLAMF7, SLC18A1, SLC1A3, SLC22A1, SLC22A16, SLC22A23, SLC22A3, SLC22A4, SLC23A1, SLC23A2, SLC24A2, SLC25A13, SLC25A28, SLC2A12, SLC2A3, SLC35D1, SLC35F2, SLC35G5, SLC39A13, SLC39A4, SLC39A8, SLC43A3, SLC4A1, SLC4A7, SLC5A2, SLCO4A1, SMU1, SP3, SRSF3, SRSF5, ST8SIA3, ST8SIA6, TAB3, THBD, TIA1, TLE1, TLE4, TLR6, TNFRSF1B, TNFRSF8, TPST1, TRAIP, TRIM56, TTF2, TUT7, U2AF2, UST, ZC3H12A, ZC3HAV1L, ZCCHC10, ZDHHC11, ZDHHC14, ZEB2, ZFYVE1, ZIC1, ZMYND11, ZNF106, ZNF136, ZNF138, ZNF140, ZNF141, ZNF197, ZNF232, ZNF234, ZNF235, ZNF236, ZNF248, ZNF264, ZNF273, ZNF286A, ZNF383, ZNF404, ZNF407, ZNF41, ZNF429, ZNF442, ZNF512, ZNF532, ZNF536, ZNF556, ZNF630, ZNF658, ZNF679, ZNF682, ZNF683, ZNF69, ZNF714, ZSWIM5

Column: 41598_2021_89040_MOESM9_ESM.xlsx-GeneFamily-DEGs-Unnamed_10
Caption: of ADD treated MDD subjects were mapped to their respective gene families (Suppl. Table **7**)  Supplementary information 9
Genes (16): CHST2, DSE, GALNT11, GFPT2, GNPNAT1, HEXB, KLRC1, MASP1, PGM2, PIGF, PIGN, PMM2, POFUT1, SDC2, ST8SIA3, ST8SIA6

Column: 41598_2021_89040_MOESM6_ESM.xlsx-MDD_GWAS_GeneticVariants-Unnamed_1
Caption: 3a,b. Additional enrichment analysis of genetic variants identified from a recently published meta-analysis of 130,6**4**  Supplementary information 6
Genes (55): ASTN2, BAG5, CCDC122, CCDC68, CHADL, COA8, CPPED1, CRYBA1, DCAF4L1, DCC, DENND1A, DENND1B, DHX38, DLST, ELP4, ENOX1, ESR2, FAXC, FBXL4, GPD2, HLA-C, L3MBTL2, LACC1, LHX2, LRFN5, MEF2C, MLF1, MYO18A, NEGR1, NR4A2, NUFIP2, OLFM4, PAX6, PMFBP1, PROX2, PUM3, RAB27B, RBFOX1, RERE, RPS6KL1, RSRC1, SHISA9, SLC30A9, SLC45A1, SORCS3, SOX5, SYNE2, TCAIM, TCF4, TENM2, TMEM106B, TOPAZ1, VRK2, VWDE, ZNF445

Column: 41598_2021_89040_MOESM6_ESM.xlsx-MDD_GWAS_GeneticVariants-Unnamed_3; 41598_2021_89040_MOESM6_ESM.xlsx-MDD_GWAS_GeneticVariants-Unnamed_5
Caption: 3a,b. Additional enrichment analysis of genetic variants identified from a recently published meta-analysis of 130,6**4**  Supplementary information 6
Genes (55): ASTN2, BAG5, CCDC122, CCDC68, CHADL, COA8, CPPED1, CRYBA1, DCAF4L1, DCC, DENND1A, DENND1B, DHX38, DLST, ELP4, ENOX1, ESR2, FAXC, FBXL4, GPD2, L3MBTL2, LACC1, LHX2, LRFN5, MEF2C, MLF1, MYO18A, NEGR1, NR4A2, NUFIP2, OLFM4, PAX6, PMFBP1, PROX2, PUM3, RAB27B, RBFOX1, RERE, RPS6KL1, RSRC1, SHISA9, SLC30A9, SLC45A1, SORCS3, SOX5, SYNE2, TCAIM, TCF4, TCF7L2, TENM2, TMEM106B, TOPAZ1, VRK2, VWDE, ZNF445

Column: 41598_2021_89040_MOESM11_ESM.xlsx-LectinData-Unnamed_2
Caption: Supplementary information 11
Genes (158): ACAN, ADGRL1, ADGRL2, ADGRL3, ANXA4, ANXA5, ANXA6, APCS, ASGR1, ASGR2, ATRN, ATRNL1, BCAN, CALR, CALR3, CANX, CD207, CD209, CD22, CD248, CD302, CD33, CD69, CD72, CD93, CHI3L1, CHI3L2, CHID1, CHODL, CLC, CLEC10A, CLEC11A, CLEC12A, CLEC12B, CLEC14A, CLEC16A, CLEC17A, CLEC18A, CLEC18B, CLEC18C, CLEC19A, CLEC1A, CLEC1B, CLEC2A, CLEC2B, CLEC2D, CLEC2L, CLEC3A, CLEC3B, CLEC4A, CLEC4C, CLEC4D, CLEC4E, CLEC4F, CLEC4G, CLEC4M, CLEC5A, CLEC6A, CLEC7A, CLEC9A, CLGN, COLEC10, COLEC11, COLEC12, CRP, DGCR2, EDEM1, EDEM2, EDEM3, ERLEC1, FBXO17, FBXO2, FBXO27, FBXO44, FBXO6, FCER2, FCN1, FCN2, FCN3, FREM1, GNPTG, ITLN1, ITLN2, KLRB1, KLRC1, KLRC2, KLRC3, KLRC4, KLRD1, KLRF1, KLRF2, KLRG1, KLRG2, KLRK1, LAYN, LGALS1, LGALS12, LGALS13, LGALS14, LGALS16, LGALS2, LGALS3, LGALS4, LGALS7, LGALS7B, LGALS8, LGALS9, LGALS9B, LGALS9C, LMAN1, LMAN1L, LMAN2, LMAN2L, LY75, M6PR, MAG, MASP1, MASP2, MBL2, MRC1, MRC2, NCAN, OLR1, OS9, PKD1, PKD1L2, PKD1L3, PLA2R1, PRG2, PRG3, PRKCSH, REG1A, REG1B, REG3A, REG3G, REG4, SELE, SELL, SELP, SFTPA1, SFTPA2, SFTPD, SIGLEC1, SIGLEC10, SIGLEC11, SIGLEC12, SIGLEC14, SIGLEC15, SIGLEC16, SIGLEC5, SIGLEC6, SIGLEC7, SIGLEC8, SIGLEC9, THBD, VCAN, ZG16, ZG16B

Column: 41598_2021_89040_MOESM10_ESM.xlsx-GlycoGAIT-GenePool-Unnamed_3
Caption: enzymes, transporters and other proteins involved in glycosylation PTM along with a list of 3**8**  Supplementary information 10
Genes (348): A3GALT2, A4GALT, A4GNT, ABO, AGA, AGL, ALG1, ALG10, ALG10B, ALG11, ALG12, ALG13, ALG14, ALG1L2, ALG2, ALG3, ALG5, ALG6, ALG8, ALG9, AMDHD2, ARSA, ARSB, ARSK, B3GALNT1, B3GALNT2, B3GALT1, B3GALT2, B3GALT4, B3GALT5, B3GALT6, B3GAT1, B3GAT2, B3GAT3, B3GLCT, B3GNT2, B3GNT3, B3GNT4, B3GNT5, B3GNT6, B3GNT7, B3GNT8, B3GNT9, B4GALNT1, B4GALNT2, B4GALNT3, B4GALNT4, B4GALT1, B4GALT2, B4GALT3, B4GALT4, B4GALT5, B4GALT6, B4GALT7, B4GAT1, C1GALT1, C1GALT1C1, CHPF, CHPF2, CHST1, CHST10, CHST11, CHST12, CHST13, CHST14, CHST15, CHST2, CHST3, CHST4, CHST5, CHST6, CHST7, CHST8, CHST9, CHSY1, CHSY3, CMAS, CRYL1, CSGALNACT1, DCXR, DHDDS, DOLK, DOLPP1, DPAGT1, DPM1, DPM2, DPM3, DSE, ENGASE, EOGT, EXT1, EXT2, EXTL1, EXTL2, EXTL3, FCSK, FKRP, FKTN, FPGT, FUCA1, FUCA2, FUOM, FUT1, FUT2, FUT3, FUT4, FUT5, FUT6, FUT7, FUT8, FUT9, GAA, GAL3ST1, GAL3ST2, GAL3ST3, GAL3ST4, GALC, GALE, GALK1, GALK2, GALM, GALNS, GALNT1, GALNT10, GALNT11, GALNT12, GALNT13, GALNT14, GALNT15, GALNT16, GALNT17, GALNT18, GALNT2, GALNT3, GALNT4, GALNT5, GALNT6, GALNT7, GALNT8, GALNT9, GALNTL5, GALNTL6, GALT, GANAB, GBA1, GBGT1, GCK, GCNT1, GCNT2, GCNT3, GCNT4, GFPT1, GFPT2, GFUS, GLA, GLB1, GLT1D1, GLT6D1, GLT8D1, GLT8D2, GMDS, GMPPA, GMPPB, GNE, GNPDA1, GNPDA2, GNPNAT1, GUSB, GXYLT1, GXYLT2, GYG1, GYG2, HAS1, HAS2, HAS3, HEXA, HEXB, HGSNAT, HK1, HK2, HK3, HS2ST1, HS3ST1, HS3ST2, HS3ST3A1, HS3ST3B1, HS3ST4, HS3ST5, HS3ST6, HS6ST1, HS6ST2, HS6ST3, IDS, KL, LARGE1, LARGE2, LFNG, MAN1A1, MAN1A2, MAN1B1, MAN1C1, MAN2A1, MAN2A2, MAN2B1, MAN2B2, MANBA, MFNG, MGAM, MGAT1, MGAT2, MGAT3, MGAT4A, MGAT4B, MGAT4C, MGAT4D, MGAT5, MGAT5B, MOGS, MPDU1, MPI, NAGA, NAGK, NAGLU, NAGPA, NANP, NANS, NDST1, NDST2, NDST3, NDST4, NEU1, NEU2, NEU3, NEU4, NPL, OGA, OGT, PAPSS1, PAPSS2, PGGHG, PGM1, PGM2, PGM3, PIGA, PIGB, PIGC, PIGF, PIGG, PIGH, PIGK, PIGL, PIGM, PIGN, PIGO, PIGP, PIGQ, PIGS, PIGT, PIGU, PIGV, PIGW, PIGX, PIGY, PIGZ, PMM1, PMM2, POFUT1, POFUT2, POFUT3, POFUT4, POGLUT1, POMGNT1, POMGNT2, POMT1, POMT2, QTGAL, QTMAN, RFNG, SLC35A1, SLC35A2, SLC35A3, SLC35A4, SLC35B1, SLC35B2, SLC35B3, SLC35B4, SLC35C1, SLC35D1, SLC35D2, SLC35H1, SRD5A3, ST3GAL1, ST3GAL2, ST3GAL3, ST3GAL4, ST3GAL5, ST3GAL6, ST6GAL1, ST6GAL2, ST6GALNAC1, ST6GALNAC2, ST6GALNAC3, ST6GALNAC4, ST6GALNAC5, ST6GALNAC6, ST8SIA1, ST8SIA2, ST8SIA3, ST8SIA4, ST8SIA5, ST8SIA6, TKT, TPST1, TPST2, UAP1, UGCG, UGDH, UGGT1, UGGT2, UGP2, UGT1A1, UGT1A10, UGT1A3, UGT1A4, UGT1A5, UGT1A6, UGT1A7, UGT1A8, UGT1A9, UGT2A1, UGT2A2, UGT2A3, UGT2B10, UGT2B11, UGT2B15, UGT2B17, UGT2B28, UGT2B4, UGT2B7, UGT3A1, UGT3A2, UGT8, UST, UXS1, XXYLT1, XYLB, XYLT1, XYLT2
